Paper: PMC10772457 (part 3 of 14)
Source: Rummagene, which extracts columns of genes from supplementary tables. Genes are given as human symbols even where the study used another organism, and not in the table's order.

Column: mmc2.xlsx-SAVIdataset_Tcell_SubClusters-SAVI_vs_CTRL_6
Genes (552): ABCG1, ABHD17A, ABLIM1, ACTB, ACTN1, ACTN4, ADAR, ADGRE5, AFF1, AHNAK, AHR, AIF1, AKIRIN2, AKNA, AKT2, ALKBH7, ANKRD13D, ANKRD44, ANP32A, ANXA1, ANXA2, ANXA2R, AP3M2, APBA2, APMAP, APOBEC3G, APOL6, ARF1, ARHGAP25, ARHGDIA, ARID1B, ARID4A, ARID4B, ARID5A, ARID5B, ARL4C, ARMH1, ARPC2, ARPC5L, ATF7IP, ATG2A, ATP5MG, ATRX, B4GALT1, BACH1, BACH2, BATF, BAZ1A, BCL2, BCL2L11, BCL6, BCL7C, BEX3, BIN2, BIRC2, BIRC3, BST2, BTF3, BUB3, C12orf75, C1QBP, C1orf56, CALCOCO2, CALM1, CAPZA2, CARD19, CAST, CBX4, CCDC167, CCDC57, CCDC85B, CCL3, CCL5, CCM2, CCND3, CCNDBP1, CCNL1, CCR7, CD2, CD3G, CD55, CD63, CD69, CD74, CD81, CD84, CD8B, CD99, CDC42SE1, CDKN1B, CELF2, CEMIP2, CERS6, CFL2, CHD9, CHMP5, CISH, CKLF, CLDND1, CLIC1, CMC1, CMPK2, CMSS1, CNP, COTL1, COX4I1, CRIP1, CRYBG1, CST7, CXCR3, CXCR4, CYBA, CYTIP, DCK, DDX17, DDX21, DDX3Y, DDX5, DDX6, DDX60, DEDD2, DENND4A, DHX58, DIAPH1, DNAJB1, DNAJB9, DNAJC1, DNAJC15, DOCK8, DOK2, DRAP1, DUSP2, ECE1, EEF1G, EHD1, EHD4, EIF2AK2, EIF3E, ELF1, ELL2, EMB, EML4, EMP3, EPB41, EPS15, EPSTI1, ERN1, ETV3, FAM177A1, FAM89B, FAS, FKBP1A, FLNA, FMNL1, FNBP1, FNBP4, FOS, FTL, FURIN, FYN, G3BP2, GAPDH, GBP1, GBP2, GBP4, GBP5, GGA2, GLIPR1, GNA13, GNAI2, GNG2, GNLY, GPBP1, GPR155, GPR65, GSTP1, GUK1, GYPC, GZMA, GZMK, GZMM, H1-10, HAPLN3, HAUS3, HBB, HBS1L, HCST, HDAC4, HDGFL3, HELB, HELZ2, HERC5, HERC6, HERPUD1, HIF1A, HIPK1, HIVEP1, HLA-B, HLA-DPA1, HLA-DPB1, HLA-DRA, HLA-DRB1, HMGB1, HMGB2, HOPX, HP1BP3, HSH2D, HSP90AB1, HSPA5, ICAM3, IER2, IFI16, IFI44, IFI44L, IFI6, IFIH1, IFIT1, IFIT2, IFIT3, IFIT5, IFITM1, IFITM3, IKZF1, IL2RB, IL32, IL6ST, IL7R, INPP4B, IQGAP2, IRF7, IRF9, ISG15, ISG20, ITGA4, ITGAL, ITGB1, ITGB2, JAK1, JMJD1C, JUNB, KANSL1, KLF2, KLF3, KLF6, KLRB1, KLRC3, KLRD1, KLRG1, LAP3, LCP1, LDHB, LEF1, LGALS1, LGALS3BP, LGALS9, LITAF, LRRFIP1, LRRN3, LSM5, LTA, LTB, LUC7L3, LY6E, LYAR, LYRM4, LYST, LYZ, MACF1, MAL, MAML2, MAPRE2, MATK, MAZ, MBD2, MBP, MGST3, MIA3, MID1IP1, MIDN, MMD, MPHOSPH8, MRPS18B, MSL3, MSN, MT-ATP6, MT-CO1, MT-CO2, MT-CO3, MT-CYB, MT-ND1, MT-ND2, MT-ND3, MT-ND4, MT-ND5, MT-ND6, MT1F, MT2A, MVD, MX1, MX2, MXD4, MYBL1, MYC, MYH9, MYL12A, MYO1F, N4BP1, NAMPT, NANS, NAP1L1, NAPA, NARF, NBDY, NCF1, NCR3, NDFIP1, NDUFB6, NDUFV2, NEDD1, NFKB1, NFKBIZ, NHERF1, NIBAN1, NKG7, NME1, NME2, NMI, NOSIP, NPM1, NR4A2, NUB1, OAS1, OAS2, OAS3, OASL, OGA, OPTN, OTULINL, P2RY8, P4HB, PARP12, PARP14, PARP9, PASK, PBXIP1, PCGF5, PCSK7, PDCD4, PDE4D, PELI1, PGAP1, PHF11, PIK3R1, PIM1, PIM2, PIP4K2A, PLEK, PLSCR1, PMAIP1, PNPT1, PPA1, PPDPF, PPM1K, PPP1R12A, PPP1R15A, PPP2R5C, PPP3CC, PRDM1, PRDX4, PRKCB, PRKCH, PRPF40A, PRRC2C, PSMB8, PTGER4, PTPN1, PTPN22, PTPN7, PTPRC, PYHIN1, RAB11A, RAB5IF, RALA, RAPGEF6, RASSF1, RBM38, RCSD1, RGS10, RGS2, RHEBL1, RIGI, RIPK1, RNASEK, RNF149, RNF166, RNF213, RNPEPL1, RORA, RPL12, RPL14, RPL22, RPL23, RPL28, RPL31, RPL32, RPL36, RPL36A, RPLP0, RPLP1, RPS13, RPS15, RPS17, RPS18, RPS26, RPS4Y1, RPS5, RSAD2, RSL1D1, RSRP1, RUNX3, S100A10, S100A11, S100A4, S100A8, S100A9, SAMD3, SAMD9, SAMD9L, SAMSN1, SAR1A, SARAF, SAT1, SATB1, SCARB2, SCML1, SEC11C, SELENOM, SELENOS, SELL, SEPTIN7, SERBP1, SERINC5, SH2D1A, SH3KBP1, SH3YL1, SHFL, SIPA1, SIPA1L1, SKAP1, SLC2A4RG, SLC35E1, SLC71A1, SMAP2, SMCHD1, SNX9, SOCS1, SOCS3, SP100, SP110, SPATS2L, SPINT2, SRSF7, STAG2, STAT1, STAT3, STK10, STK4, SUN2, SYNE1, SYTL3, TAF4B, TAGAP, TAP1, TAPBP, TBCA, TC2N, TCF7, TECR, TENT5A, TENT5C, TERF2IP, TGFB1, TGOLN2, TIGIT, TIMM13, TIPRL, TLE5, TLN1, TMC6, TMEM123, TMEM165, TMIGD2, TMSB10, TMX4, TNFAIP3, TNFAIP8, TNFRSF1B, TNFSF10, TOMM7, TPST2, TRABD2A, TRANK1, TRIM22, TRIM25, TRIM26, TRIM38, TSEN54, TSPO, TUBA1B, TUBA4A, TUBB4B, TXNIP, UBALD2, UBE2L6, UBE2M, UBXN2A, UQCRH, USP11, USP15, USP18, USP3, USP36, USP9Y, VAMP2, VAMP5, VIM, WARS1, WHAMM, WIPF1, WNK1, XAF1, XRN1, YBX3, YPEL3, YWHAB, YWHAZ, ZBTB1, ZBTB10, ZBTB38, ZBTB43, ZBTB7A, ZC3H12A, ZC3H7A, ZC3HAV1, ZCCHC2, ZEB1, ZEB2, ZFP36, ZFP36L2, ZNF44, ZNF683, ZNFX1

Column: mmc2.xlsx-SAVIdataset_Tcell_SubClusters-SAVI_vs_CTRL_7
Genes (209): ACTB, AHNAK, ANXA6, AP2B1, ARHGAP30, ARID5A, ARL4C, ARPC3, ATG2A, ATRX, B4GALT5, BACH1, BACH2, BCL2L11, BCL6, BCL7C, BIN2, BTN3A2, C12orf75, C1orf21, CALM1, CCDC117, CCL3, CCM2, CCR7, CD38, CD63, CD69, CD81, CDKN2D, CFL1, CLIC1, CMC1, CMPK2, CNP, COX4I1, CST7, CTSW, CXCR4, DDX17, DDX5, DNAJB1, DNAJB6, DRAP1, DUSP2, ECE1, EEF1A1, EEF1B2, EHD4, EIF2AK2, EIF4A1, ELF1, ELL2, EMP3, EPSTI1, FAS, FTL, GBP4, GNA13, GNAI2, GNLY, GRK2, GRK6, GZMA, GZMK, GZMM, H3-3A, HAUS3, HCST, HELB, HELZ2, HERC5, HERC6, HIF1A, HLA-DQB1, HLA-F, HNRNPM, HOPX, IER2, IFI27, IFI44, IFI44L, IFI6, IFIH1, IFIT1, IFIT2, IFIT3, IFIT5, IFITM1, IFITM3, IL32, IRF7, IRF9, ISG15, ISG20, ITGA4, JTB, JUNB, KDM6A, KLF2, KLF6, KLRG1, LAP3, LIME1, LITAF, LTA, LY6E, LYAR, MATK, MBP, MGST3, MIA3, MIDN, MMD, MT-ATP6, MT-CO1, MT-CYB, MT-ND1, MT-ND4, MT-ND5, MT2A, MX1, MX2, MYBL1, MYO1F, N4BP1, NCOR2, NEDD9, NFKB1, NFKBIZ, NHERF1, OAS2, OAS3, OASL, P2RY8, PARP14, PARP9, PELI1, PGAP1, PIK3R1, PIP4K2A, PLEK, PLSCR1, PMAIP1, PNPT1, PPDPF, PRDX2, PTGER4, PTPRC, REC8, RGS1, RHEBL1, RIGI, RNF149, RPL12, RPL28, RPL31, RPL6, RPL7A, RPS17, RSAD2, RSRP1, S100A4, SAMD3, SAR1A, SAT1, SEPTIN9, SERF2, SF1, SH3BGRL3, SH3BP5, SHFL, SIPA1, SKAP1, SLC7A5, SNX9, SOCS1, SPATS2L, SPN, SPPL2A, SRSF5, STK10, STX11, SUN2, TENT5A, TLE5, TLN1, TMC6, TMEM123, TNFAIP3, TPST2, TPT1, TRAF3IP3, TRIM25, TRIM26, TXNIP, TYMP, UCP2, USP18, VAMP2, WARS1, XAF1, YPEL3, YWHAB, YWHAZ, ZBP1, ZBTB7A, ZC3HAV1, ZFP36L2

Column: mmc2.xlsx-SAVIdataset_Tcell_SubClusters-SAVI_vs_CTRL_8
Genes (383): AAK1, ABHD17A, ACAP1, ACTG1, ACTN4, ADD1, AHNAK, AKAP13, AKAP9, AKT1, ANKRD11, ANKRD13D, ANKRD28, ANKRD44, APBB1IP, APOBEC3G, ARHGAP15, ARID1B, ARID5A, ARL4C, ATF7IP, ATG2A, ATM, ATP2B4, ATP5MJ, ATRX, BCL11B, BCL7C, BDP1, BIN2, BIRC2, BOD1L1, BPTF, BRD10, BTN3A3, C1orf21, CALM1, CAPNS1, CAST, CASZ1, CCDC88C, CCDC91, CCL3, CCL4, CCT6A, CD226, CD3G, CD48, CD69, CD81, CD84, CDK13, CDKN2D, CEMIP2, CENPB, CEP78, CHLSN, CMC1, CMPK2, COL6A2, COX4I1, CSK, CSNK1G2, CTDNEP1, CTDSP1, CYFIP2, DDHD1, DDX17, DDX39B, DDX5, DGKD, DHRS7, DIAPH1, DIP2A, DNAJB1, DNAJC8, DOCK2, DOCK8, DUSP2, DYRK2, EEF1B2, EFHD2, EHD4, EIF2AK2, EIF3E, EIF4A1, EIF4G3, ELF1, EMP3, EPSTI1, ERICH1, ETS1, EZR, FAM107B, FAM111A, FAM117A, FAM89B, FCMR, FCRL6, FKBP11, FLNA, FMNL1, FTH1, FYB1, FYN, G3BP2, GAB3, GCHFR, GIMAP1, GLG1, GLIPR1, GLS, GNAI2, GNLY, GPS2, GRK2, GTF2I, GZMK, GZMM, H1-3, H1-4, H3-3B, H4C3, HEBP2, HELZ2, HERC5, HIF1A, HLA-DRB1, HLA-F, HNRNPA1, HNRNPA3, HNRNPAB, HNRNPU, HP1BP3, HSH2D, HSP90AA1, HSP90AB1, HSP90B1, IER2, IFI27, IFI44, IFI44L, IFI6, IFIH1, IFIT1, IFIT2, IFIT3, IFITM1, IGF2R, IKZF3, IL7R, IQGAP1, IQGAP2, IRF2, IRF3, IRF7, IRF9, ISG15, ISG20, ITGA4, ITGAL, JAK1, JUNB, KANSL1, KAT6B, KIF2A, KLC1, KLF12, KLF13, KLF2, KLF3, KLRC2, KLRC3, KLRG1, KMT2A, KPNA4, LAG3, LAP3, LBH, LCP1, LMAN1, LPP, LUC7L3, LY6E, MACF1, MAP2K2, MAP4, MATK, MBD2, MBP, MGST3, MIDN, MLLT6, MPHOSPH8, MSN, MT-ATP6, MT-ATP8, MT-CO1, MT-CO2, MT-CO3, MT-CYB, MT-ND1, MT-ND3, MT-ND4, MT-ND4L, MT-ND5, MT-ND6, MT2A, MX1, MX2, MYBL1, MYCBP2, MYL12B, NACA, NEDD9, NFKB1, NFKBIZ, NSG1, NUCB2, NUCLEOLIN, NUFIP2, NUMA1, OAS1, OAS3, OASL, PAK2, PARP9, PAXX, PCSK7, PDAP1, PDCD7, PDE3B, PDE7A, PELI1, PGAP1, PGP, PIK3R1, PIP4K2A, PJA2, PLSCR1, PMAIP1, PNN, PNPT1, PNRC1, PPP1CC, PPP1R12A, PRDX2, PRKACB, PRKCB, PRMT2, PRR5L, PTGDR, PTPN4, PTPRC, PYHIN1, R3HDM2, RAB27A, RASA3, RASGRP1, RCSD1, REC8, REL, RESF1, RGS1, RGS19, RIPOR2, RNPEPL1, RPL12, RPL13A, RPL21, RPL23, RPL27A, RPL28, RPL31, RPL34, RPL36, RPL39, RPL7, RPL7A, RPL8, RPLP0, RPLP1, RPS17, RPS20, RPS6, RSAD2, RSBN1L, RSRP1, S100A10, S100A8, S1PR5, SAR1A, SARAF, SAT1, SELENOW, SELPLG, SEPTIN9, SERF2, SERPINB6, SF1, SH3BP5, SHFL, SKAP1, SKAP2, SKIL, SLA2, SLC2A4RG, SLC39A10, SLC7A5, SNRK, SOCS1, SPATS2L, SPN, SPTBN1, SRGN, SRRM2, SSBP3, SSBP4, STAT1, STK10, STK4, STX11, STX16, STX8, SUN2, SYNE1, SYNE2, SYNRG, SYTL1, TAF10, TAF15, TAF7, TAOK3, TBC1D10C, TC2N, TCF7, TENT5A, TGOLN2, TIGIT, TLE5, TLN1, TMBIM6, TMC6, TMEM120B, TMEM123, TMEM230, TNF, TNFRSF1B, TNFSF10, TPR, TPT1, TRIM25, TTC3, TUBA1A, TUT4, TXNIP, TYROBP, UBE2D3, UBE2M, UBTF, USP18, UTRN, VASP, VCL, VIM, VPS13C, VPS36, WNK1, XAF1, YPEL3, YWHAB, YWHAZ, YY1, ZBP1, ZBTB38, ZBTB7A, ZC3H18, ZC3HAV1, ZFP36, ZFPM1, ZNF683, ZNFX1, ZRANB2

Column: mmc2.xlsx-SAVIdataset_gdTcells-gd_T_cells
Genes (1035): ABHD14A, ACAA2, ACTB, ACTG1, ADAM17, ADAR, ADGRE5, ADGRG1, ADRB2, AFF1, AFF4, AIP, AKT2, ALOX5AP, ANAPC11, ANAPC16, ANKRD28, ANKRD36C, ANP32A, ANP32B, ANXA1, ANXA2, AOAH, AP1G1, AP2M1, APBB1IP, APMAP, APOBEC3G, APOL6, APRT, ARF1, ARF6, ARHGDIB, ARID4B, ARID5A, ARL4C, ARL6IP5, ARLN, ARPC1B, ARPC2, ARPC3, ARPC4, ARPC5L, ASCL2, ASL, ATAD3B, ATF3, ATP5F1C, ATP5F1D, ATP5F1E, ATP5MC1, ATP5MC2, ATP5MC3, ATP5MG, ATP5MK, ATP5PB, ATP5PD, ATP5PF, ATP5PO, ATP6V0B, ATP6V0E1, ATP6V1G1, ATRAID, B2M, B4GALT1, B4GALT5, BACH1, BANF1, BCAS2, BCL2L11, BCL7C, BCLAF1, BFAR, BIN2, BLOC1S1, BLOC1S4, BNIP3L, BRAF, BRD1, BRF1, BRI3, BRK1, BRWD3, BTAF1, BTF3, BTG3, BTN2A2, BUB3, BZW1, C12orf75, C18orf32, C19orf53, C1QBP, C1orf122, C1orf162, C1orf21, C1orf56, C21orf91, C9orf78, CALM1, CALM3, CALR, CANX, CAP1, CAPNS1, CAPZB, CARD11, CASP4, CASZ1, CBX4, CCDC117, CCDC12, CCDC144A, CCDC6, CCDC66, CCL3, CCL3L1, CCM2, CCNDBP1, CCNL1, CCNT2, CCT3, CCT7, CD160, CD2, CD226, CD247, CD37, CD38, CD3E, CD48, CD52, CD53, CD63, CD69, CD81, CD83, CD99, CDADC1, CDC123, CDC42, CDK12, CDK17, CDK2AP2, CDKN2D, CFL1, CHCHD2, CHD1, CHMP3, CHST2, CIAO2B, CIB1, CIMAP1B, CIRBP, CKLF, CLASP1, CLDND1, CLIC1, CLK1, CLTA, CMC1, CMPK1, CMPK2, CNBP, CNPY2, COL6A2, COMMD6, COMMD7, COQ7, CORO1A, COX14, COX20, COX5B, COX6A1, COX6C, COX7A2, COX7A2L, COX7C, COX8A, COXFA4, CRBN, CRCP, CRYBG1, CST7, CTPS1, CTSW, CUTA, CX3CR1, CXCL10, CXXC5, CXorf38, CYB561D2, CYBA, DAD1, DBF4, DBI, DBP, DCTN3, DDA1, DDIT4, DDT, DDX21, DDX3X, DDX3Y, DDX60, DDX60L, DECR1, DEDD2, DENND3, DENND4A, DGUOK, DHRS3, DHRS7, DHX58, DNAJB1, DNAJB4, DNAJB6, DNAJB9, DNAJC1, DNAJC8, DPM3, DPY30, DRAP1, DSTN, DTD1, DUSP10, DUSP2, DYNLL1, DYNLRB1, DYRK2, EAPP, ECE1, ECH1, EDF1, EEF1A1, EEF1B2, EEF1G, EFHD2, EHD1, EHD4, EID1, EIF1, EIF2AK2, EIF2S3, EIF3F, EIF3K, EIF3L, EIF4A1, EIF5A, EIF6, ELF1, ELOB, ELP6, EMC6, EMP3, ENO1, ENTPD4, EPG5, EPRS1, EPSTI1, ERH, ERP29, ESD, ETFA, EVI2B, EWSR1, EZH2, EZR, FAM107B, FAM117A, FAM133B, FAM53B, FAM89B, FAU, FCER1G, FCGR3A, FCMR, FCRL6, FGFBP2, FGL2, FIS1, FKBP8, FMNL1, FNBP4, FNDC3A, FNDC3B, FOS, FTL, FXYD5, GABARAP, GABARAPL2, GAK, GALNT2, GALNT3, GAPDH, GBP4, GCA, GFOD1, GHITM, GIMAP1, GIMAP4, GIMAP7, GLIPR1, GLRX, GLRX5, GMFG, GMPS, GNA13, GNAI2, GNAI3, GNG5, GNLY, GNPTAB, GOLGA8B, GOLGB1, GPAA1, GPBP1, GPR65, GPRIN3, GPS2, GPX4, GRK5, GSTP1, GTF3A, GTPBP1, GUK1, GZMA, GZMH, GZMM, H2AJ, H2AZ1, H2AZ2, H3-3A, H4C3, HAUS3, HCLS1, HCST, HDDC2, HEBP2, HECA, HELB, HELZ2, HERC1, HERC5, HERC6, HES4, HIF1A, HIGD2A, HINT1, HINT2, HIVEP1, HLA-C, HLA-DPA1, HLA-DPB1, HMGB1, HMGN2, HMGN3, HNRNPA0, HNRNPA2B1, HNRNPDL, HNRNPF, HNRNPH1, HOPX, HP1BP3, HSD17B10, HSD17B11, HSH2D, HSP90AB1, HSPA8, HSPA9, HSPE1, ICAM3, ID2, IER2, IFI44, IFI44L, IFI6, IFIH1, IFIT1, IFIT2, IFIT3, IFIT5, IFITM2, IFNB1, IGFLR1, IL15RA, IL18RAP, IL2RB, IL32, IL6ST, IMP3, INPP5D, IRAG2, IRF1, IRF2, IRF7, IRF8, IRF9, ISCA1, ISCU, ISG15, ISG20, ITGB1BP1, ITGB2, ITM2A, ITM2B, JAK2, JARID2, JMJD1C, JTB, JUN, JUNB, KDM2A, KDM2B, KDM6A, KDM6B, KIF20B, KIF2A, KLF2, KLF3, KLF6, KLF9, KLRB1, KLRC1, KLRC2, KLRC3, KLRC4, KLRD1, KLRF1, KLRG1, KLRK1, KMT2C, KMT2E, KRT10, KRTCAP2, LAMTOR1, LAMTOR4, LAMTOR5, LAP3, LAT, LAX1, LBH, LCK, LDHA, LDLR, LEPROTL1, LGALS8, LGALS9, LIME1, LITAF, LMO4, LSM1, LSM3, LSP1, LTA, LYAR, M6PR, MACF1, MAF1, MAGOH, MANF, MAP2K2, MAP7D1, MARCHF9, MATK, MAZ, MBD2, MBP, MCL1, MDH2, MDM2, MDM4, MEAF6, MED13L, MESD, METTL23, METTL9, MFNG, MGAT4A, MGMT, MGST3, MIA3, MICOS10, MIDEAS, MIDN, MIEN1, MIF, MIS18BP1, MPC1, MPC2, MPLKIP, MRPL34, MRPL40, MRPS34, MRPS6, MT-ATP6, MT-CO2, MT-CYB, MT-ND1, MT-ND2, MTLN, MX1, MX2, MXRA7, MYBL1, MYDGF, MYL12A, MYL12B, MYL6, MZT2A, MZT2B, N4BP1, NAA38, NACA, NAMPT, NANS, NCBP2AS2, NCOR2, NCR3, NDUFA11, NDUFA12, NDUFA2, NDUFA5, NDUFA6, NDUFB1, NDUFB10, NDUFB2, NDUFB3, NDUFB8, NDUFB9, NDUFC1, NDUFC2, NDUFS5, NEDD8, NEDD9, NFAT5, NFIL3, NFKB1, NFKBIA, NFKBIZ, NHERF1, NKG7, NKTR, NME2, NOL12, NOL7, NOP10, NOP58, NPC2, NPM1, NR3C1, NR4A3, NSA2, NUCB2, NUDC, NXT1, OAS1, OAS2, OAS3, OASL, OAZ1, OST4, OSTF1, OTUD4, P4HB, PA2G4, PAIP2, PALM2AKAP2, PARK7, PARP12, PARP14, PARP15, PARP9, PAXX, PCBP1, PCCA, PDAP1, PDCD2, PDCD5, PDCD6, PDE3B, PDIA6, PEBP1, PELI1, PFDN2, PFDN5, PFN1, PGAP1, PGLS, PHAX, PIK3C2A, PIN1, PIP4K2A, PITHD1, PITPNC1, PLAAT4, PLAC8, PLCG2, PLEK, PLEKHF1, PLSCR1, PMAIP1, PML, PNPT1, POLD4, POLR1D, POLR2C, POLR2K, POLR2L, POLR3GL, POMP, PPDPF, PPIA, PPIB, PPID, PPM1G, PPM1K, PPP1CA, PPP1R14B, PPP1R15A, PPP1R15B, PPP1R18, PPP1R2, PPP1R35, PPP1R7, PPP2R2D, PRDX1, PRDX2, PRDX5, PRDX6, PRELID1, PRMT1, PRMT2, PRP4K, PRRC2C, PRSS23, PSIP1, PSMA5, PSMA7, PSMB1, PSMB3, PSMB6, PSMB9, PSMC5, PSMD8, PSME1, PTGDR, PTGER4, PTGES3, PTMA, PTMS, PTP4A2, PTPN2, PURA, PYHIN1, PYURF, QKI, RAB27A, RAB27B, RAB4A, RAB8A, RAB8B, RABAC1, RAC1, RAC2, RACK1, RAF1, RAN, RANBP1, RANBP2, RAP1A, RAP1B, RAP2B, RASA2, RASSF1, RB1CC1, RBM14, RBM25, RBM3, RBM39, RBM8A, RBX1, REC8, REEP5, REL, RELT, RER1, RETREG2, RGS1, RGS3, RHEBL1, RHOA, RHOBTB3, RHOF, RICTOR, RIF1, RIGI, RIPK1, RLF, RNASEK, RNF126, RNF149, RNF166, RNF19A, RNF213, RNF7, RNH1, RNMT, RPA2, RPL10, RPL10A, RPL11, RPL13, RPL14, RPL15, RPL17, RPL18, RPL18A, RPL19, RPL21, RPL22, RPL22L1, RPL23A, RPL24, RPL26, RPL27, RPL27A, RPL29, RPL3, RPL30, RPL32, RPL34, RPL35, RPL35A, RPL36AL, RPL37, RPL37A, RPL38, RPL39, RPL4, RPL41, RPL5, RPL6, RPL7, RPL7A, RPL8, RPL9, RPLP1, RPLP2, RPS10, RPS11, RPS12, RPS13, RPS14, RPS15, RPS15A, RPS16, RPS19BP1, RPS2, RPS20, RPS21, RPS23, RPS24, RPS25, RPS26, RPS27, RPS27A, RPS28, RPS29, RPS3, RPS3A, RPS4X, RPS4Y1, RPS5, RPS6, RPS7, RPS8, RPS9, RPSA, RRP36, RSAD2, RUNX3, RWDD1, S100A10, S100A4, S100A6, S100A8, S100A9, S1PR5, SAMD3, SAMD9, SAMD9L, SAP18, SAR1A, SASH3, SAT1, SCAMP2, SCARB2, SDHD, SEC11A, SEC11C, SEC61G, SELENOF, SELENOT, SELENOW, SEPHS2, SEPTIN6, SEPTIN7, SEPTIN9, SERF2, SERP1, SERPINB1, SERTAD3, SESN1, SET, SETX, SF1, SF3B5, SF3B6, SFPQ, SFT2D2, SH2B3, SH2D1B, SH2D2A, SH3BGRL, SH3BGRL3, SH3BP5, SHFL, SIPA1L1, SIVA1, SKAP1, SKAP2, SKP1, SLA2, SLAMF7, SLC25A45, SLC25A5, SLC25A6, SLC26A11, SLC35A3, SLC38A1, SLC71A1, SLC7A5, SLC9A8, SMC3, SMC4, SMCHD1, SMDT1, SMG1, SNRPB, SNRPG, SNU13, SNX17, SOD1, SP100, SPAG9, SPATA13, SPATS2L, SPCS1, SPCS2, SPOCK2, SPPL2A, SRI, SRP14, SRP9, SRSF10, SRSF11, SRSF2, SRSF5, SRSF9, SS18L2, SSBP4, SSR2, SSR4, ST13, STAT1, STAT2, STK4, STMP1, STX8, SUMO1, SUMO2, SUMO3, SUN2, SUPT4H1, SUPV3L1, SVIP, SYNCRIP, SYNE2, SYNGR1, TAMALIN, TAP2, TAPBP, TBCA, TBCB, TBCC, TBL1X, TC2N, TCF25, TENT2, TENT4A, TENT5A, TERF2IP, TET2, TGIF1, THAP11, THOC7, THRAP3, THUMPD1, TIGIT, TIPARP, TLN1, TMA7, TMBIM6, TMED9, TMEM109, TMEM120B, TMEM123, TMEM14B, TMEM179B, TMEM219, TMEM230, TMEM256, TMEM35B, TMEM50A, TMEM59, TMEM62, TMEM9B, TMSB10, TMSB4X, TNFAIP3, TNFAIP8, TNFRSF1B, TNFSF10, TOMM22, TOMM6, TOMM7, TPI1, TPST2, TPT1, TRA2B, TRAF3IP3, TRANK1, TRAPPC1, TRIM22, TRIM25, TRIM26, TRIR, TRMT112, TSC22D4, TSEN54, TSLIG1, TSNAX, TSPO, TSPYL2, TSR3, TSTD1, TUBA1A, TUBA1B, TUBB4B, TUSC2, TWF2, TXN, TXN2, TXNIP, TYMP, TYROBP, TZMP1, UBA52, UBE2D2, UBE2E3, UBE2K, UBE2L3, UBE2M, UBE2N, UBE2V1, UBL5, UBR5, UCP2, UFC1, UPF3A, UQCR10, UQCR11, UQCRB, UQCRFS1, UQCRH, USP15, USP18, USP24, USP9Y, UTRN, VAMP2, VAMP8, VAPA, VASP, VDAC1, VPS28, VPS29, VPS37B, WARS1, WAS, WDR26, WDR74, WHAMM, XAF1, XCL2, XRN1, YBX1, YES1, YME1L1, YPEL3, YRDC, YTHDC1, YWHAB, YWHAQ, YWHAZ, YY1, ZAP70, ZBP1, ZBTB10, ZBTB21, ZBTB7A, ZC3H7A, ZC3HAV1, ZCCHC17, ZCCHC2, ZEB2, ZFC3H1, ZFP36L1, ZFP36L2, ZNF22, ZNF292, ZNF331, ZNFX1, ZNHIT3

Column: mmc2.xlsx-SAVIdataset_gdTcells-gd_T_cells_1
Genes (408): ACTB, ADD3, ADGRE5, ADGRG1, ADGRG5, AGTRAP, AKR1C3, ANKRD44, ANP32A, ANXA2, ANXA6, AP2B1, APBB1IP, APEH, APOBEC3G, APOL6, ARHGDIB, ARID4B, ARID5A, ARL6IP5, ARLN, ARPC1B, ARPC3, ARPC4, ARPC5, ARSG, ASCL2, ATIC, ATOX1, ATP1B3, ATP2B4, ATP5F1D, ATP5F1E, ATP5ME, ATP5MF, ATP5MK, ATP5PD, ATP5PF, ATP6V0E1, ATRAID, ATRX, B2M, B4GALT5, BACH1, BANF1, BIN2, BRK1, BSG, BST2, BTN3A2, C12orf75, C1orf162, C1orf21, C1orf56, CALM1, CAP1, CAPN2, CAPNS1, CARD16, CASZ1, CCDC107, CCDC167, CCL3, CCL3L1, CCM2, CCND3, CCNL1, CCS, CD300A, CD37, CD52, CD53, CD63, CD81, CDC42, CDC42SE1, CDK2AP2, CDKN2D, CFL1, CHI3L2, CHST2, CKLF, CLIC1, CLIC3, CMC1, CMPK2, COA4, COPZ1, CORO1A, COX14, COX7A2L, CRIP1, CST7, CSTB, CTBP2, CTSC, CTSW, CX3CR1, CXCL10, CXXC5, CYBA, CYBC1, CZIB, DAD1, DBF4, DBI, DCXR, DDIT4, DDX3Y, DECR1, DENND2D, DENND4A, DGUOK, DHRS7, DOCK2, DTNBP1, DUSP10, DYNLRB1, ECH1, EIF2AK2, EIF4EBP2, ELF1, ELOB, EMP3, ENO1, EPRS1, FAM174C, FCER1G, FCGR3A, FCMR, FCRL6, FGR, FKBP5, FKBP8, FLNA, FTL, FYB1, GAB3, GABARAPL2, GABPB2, GIMAP1, GIMAP4, GLIPR2, GLRX, GMFG, GNA13, GNAI2, GNLY, GPSM3, GSTP1, GZMA, GZMB, GZMH, H4C3, HAGH, HAVCR2, HBA1, HBA2, HBB, HCLS1, HCST, HDDC2, HELB, HELZ2, HERC5, HIF1A, HINT2, HLA-DPB1, HLA-DRB5, HMGN1, HMOX2, HOPX, HP1BP3, ICAM2, ID2, IFI44, IFI44L, IFIH1, IFIT3, IFITM2, IL18RAP, IL2RG, IL32, IQGAP1, IRF1, IRF2, ISG15, ITGB2, ITGB7, JARID2, JMJD1C, JPT1, KDM6A, KDM6B, KIAA0586, KLF13, KLF2, KLF3, KLF6, KLRD1, KLRF1, KLRK1, KRTCAP2, LAIR1, LAMTOR4, LAT, LAT2, LCK, LCP1, LGALS3, LSP1, LTA, LY6E, M6PR, MAD1L1, MANF, MAST3, MEA1, MIA3, MITD1, MLC1, MRPL51, MRPL52, MRPS6, MT-ATP6, MT-CO1, MT-CO2, MT-CO3, MT-CYB, MT-ND1, MT-ND2, MT-ND3, MT-ND4, MT-ND5, MT2A, MTLN, MX1, MYL12A, MYL12B, MYL6, NAA10, NAA38, NAMPT, NCR3, NDUFA12, NDUFA3, NDUFB1, NDUFB2, NEDD8, NEDD9, NFKB1, NHERF1, NKG7, NKTR, NME1, NR4A3, NUBP2, OAS3, OASL, OAZ1, OSTF1, OXLD1, PARK7, PARP14, PCMT1, PDCD5, PDCD6, PELI1, PFN1, PGLS, PHPT1, PIP4K2A, PLAAT4, PLAC8, PLEKHF1, PLEKHG3, PLEKHJ1, PMAIP1, PNPT1, POLR2L, POP5, PPIA, PPP1CA, PPP1R15A, PPP1R18, PRDX1, PRDX5, PRELID1, PRF1, PRKACB, PRMT2, PRR13, PRRC2C, PRSS23, PSENEN, PSMA5, PSMB10, PSMB9, PSMD4, PSME1, PSME2, PTGDR, PTPN12, PYHIN1, PYM1, RAB27A, RAC2, RAD23A, RAF1, RASAL3, REL, RER1, RGS19, RHOA, RHOBTB3, RHOC, RHOF, RNASEH2C, RNF126, RNF5, RPA2, RSAD2, S100A10, S100A11, S100A4, S100A6, S1PR5, SAMD3, SAMHD1, SAR1A, SASH3, SAT1, SDF2L1, SEC11A, SELENOW, SELL, SELPLG, SERF2, SERPINB1, SETD3, SH2D1B, SH2D2A, SH3BGRL, SH3BGRL3, SKAP1, SKAP2, SLC25A11, SLC38A1, SPCS2, SPN, SPON2, SPPL2A, SRSF11, SRSF9, ST13, STING1, STN1, STX8, SUMO2, SYTL1, TAGLN2, TASOR, TBC1D22A, TBCB, TES, TLN1, TMBIM6, TMEM258, TMEM35B, TMSB10, TMSB4X, TPI1, TPM4, TPST2, TRAPPC1, TRAPPC3, TSPAN32, TSPO, TSPYL2, TSTD1, TTC38, TUBA1B, TUSC2, TXN, TXN2, TXNIP, TYROBP, UBE2V1, UBL5, UCP2, UQCC2, VAMP8, VASP, VMA21, VRK3, WARS1, WAS, WDR1, WDR26, WHAMM, YES1, YIPF3, YWHAB, ZBP1, ZC3HAV1, ZCCHC17, ZFP36L2, ZNFX1

Column: mmc2.xlsx-SAVIdataset_gdTcells-gd_T_cells_2
Genes (240): ANKRD28, APOL6, ARPC5L, ATP6V1G1, ATRX, BTF3, CAPN2, CCDC85B, CCL3, CCND3, CD38, CD3E, CD48, CD69, CD81, CDK6, CHI3L2, CIRBP, CLIC3, COX4I1, CRIPT, CYBA, DDX60, DIP2A, DRAP1, EEF1A1, EEF1B2, EEF1D, EEF1G, EIF1, EIF3F, EIF3L, EPSTI1, FAU, FCER1G, FES, FGFBP2, FKBP5, FLNA, FNDC3B, FTL, FYN, GCA, GFOD1, GNLY, GPATCH8, GZMB, H1-4, H3-3A, HAVCR2, HBA1, HBA2, HBB, HERC5, HES4, HLA-C, HLA-DQB1, HLA-DRB5, HNRNPA0, HNRNPA2B1, HSPA9, IFI16, IFI27, IFI44, IFI44L, IFI6, IFIH1, IFIT1, IFIT2, IFIT3, IFIT5, IFITM3, IKZF2, IL2RG, IRF7, ISCA1, ISG15, ISG20, ITM2B, KLF2, KLF9, KLRC2, KLRC3, KLRG1, LAP3, LAX1, LDHA, LEPROTL1, LGALS9, LITAF, LY6E, LYAR, LYZ, MT-ATP6, MT-CO1, MT-CO2, MT-CO3, MT-CYB, MT-ND1, MT-ND4, MT-ND5, MX1, MX2, NACA, NFKBIZ, NOP53, NPM1, OAS1, OAS2, OASL, PDCD4, PDP1, PFDN5, PLAC8, PLCG2, PLEKHA1, PLSCR1, PMAIP1, PNRC1, PPM1K, PPP1R2, PPP2R5C, PRDX2, PRF1, PSME2, PTCH2, PTGER4, PTPN12, RAB27B, RACK1, RASSF1, RBM3, RHEBL1, RNF213, RPL10, RPL10A, RPL11, RPL13, RPL14, RPL15, RPL17, RPL18, RPL18A, RPL19, RPL21, RPL22, RPL23A, RPL24, RPL26, RPL27, RPL27A, RPL28, RPL29, RPL3, RPL30, RPL32, RPL34, RPL35A, RPL36A, RPL37, RPL37A, RPL39, RPL4, RPL5, RPL6, RPL7, RPL7A, RPL8, RPL9, RPLP0, RPLP1, RPLP2, RPS10, RPS11, RPS12, RPS13, RPS14, RPS15, RPS15A, RPS16, RPS18, RPS2, RPS20, RPS21, RPS23, RPS24, RPS25, RPS27, RPS27A, RPS28, RPS29, RPS3, RPS3A, RPS4X, RPS4Y1, RPS5, RPS6, RPS7, RPS8, RPS9, RPSA, RSAD2, S100A11, SAMD9L, SAMHD1, SARAF, SMC4, SORL1, SOX4, SPATS2L, SPN, SPOCK2, SPON2, STK17A, SYK, TC2N, TIPARP, TMEM107, TMSB10, TNFAIP3, TOMM20, TOMM7, TPT1, TRIM22, TYMP, UBA52, UBA7, UBE2B, UPF2, UQCRB, USP18, UXT, WDR74, XAF1, XCL2, YBX1, YPEL3, ZBTB16, ZBTB7A, ZC3HAV1

Column: mmc2.xlsx-SAVIdataset_MAIT-MAITs
Genes (16): CMPK2, FGFBP2, GZMA, IFIT1, IFIT2, IFIT3, MT-CO3, MT-CYB, MT-ND1, MT-ND5, OASL, PMAIP1, RPL7, RPS15A, RPS18, RSAD2

Column: mmc2.xlsx-SAVIdataset_MAIT-MAITs_2
Genes (51): ADAM19, B3GNT7, BEX3, CAPG, CD79A, CLNK, CMPK2, CR1, CSGALNACT1, CYSLTR1, EFCAB11, FADS1, FHIT, FXYD7, G6PC3, GUCY1A1, HBA1, HBA2, HBB, HNRNPA1L2, IFI44, IFI44L, IFIT2, IFIT3, IFITM3, IL2RA, IRF7, ISG15, JAG2, LAMB1, LEF1, LGALS9, LYL1, MATN2, MBOAT7, MEF2C, METTL25B, MX1, NPDC1, NRN1, NUDT14, PLEKHN1, RHBDD1, RUFY3, S100A13, SELL, TNFRSF18, TNFRSF4, TTC39B, TUBB, ZNF462

Column: mmc2.xlsx-SAVIdataset_NK-NKs
Genes (718): ABHD15, ACSL3, ACTN4, ADAM17, ADAR, ADGRE5, ADGRG1, ADPGK, ADRB2, AFF4, AHNAK, AHR, AKNA, AKT2, AKT3, ANKRD28, ANKRD44, AOAH, AP1G1, APBB1IP, APMAP, APOL6, ARHGAP30, ARID4B, ARID5A, ARID5B, ARL4C, ARMCX3, ASCC3, ASL, ATAD3B, ATF3, ATF7IP2, ATM, ATP2B4, ATXN1, B3GNT2, B4GALT5, BACH1, BCL2L11, BCL7C, BCLAF1, BHLHE40, BIN2, BIRC2, BMAL1, BORCS5, BPTF, BRAF, BRD1, BRWD3, BST2, BTG3, C1GALT1, C1orf162, C1orf21, C21orf91, CALM1, CAND1, CAP1, CAPZA1, CASZ1, CBX4, CCDC117, CCDC59, CCDC6, CCDC85B, CCL3, CCL3L1, CCL4, CCL4L2, CCL5, CCM2, CCNH, CCNK, CCNL1, CCNT2, CCT3, CCT5, CCZ1, CD160, CD164, CD2, CD226, CD247, CD300A, CD38, CD3E, CD63, CD69, CD81, CD83, CDADC1, CDC14A, CDC42EP3, CDK11A, CDK13, CDK17, CDK2AP2, CDKN2C, CDKN2D, CEP78, CERS6, CFL1, CHD1, CHST2, CIMAP1B, CITED2, CKAP2, CKLF, CLEC2B, CLEC2D, CLK1, CMPK2, CNBP, CNOT1, COG3, COX7B, CRCP, CREBZF, CREM, CRTC3, CRYBG1, CSNK1G3, CTPS1, CX3CR1, CXCL10, CXXC5, CYCS, CYLD, DAB2, DBF4, DBP, DDIT4, DDX17, DDX21, DDX3X, DDX3Y, DDX5, DDX60, DEGS1, DENND1B, DENND4A, DGKZ, DHRS7, DHX58, DIAPH1, DNAJA1, DNAJB4, DNAJB6, DNAJC1, DNM1L, DPP8, DRAP1, DTHD1, DUSP1, DUSP10, DUSP2, DUSP5, DYRK1A, DYRK2, ECE1, EEF1A1, EEF1B2, EEF1G, EHD1, EHD4, EIF2AK2, EIF3L, EIF4A1, EIF5A2, ELF1, ELL2, EPB41, EPG5, EPSTI1, ERCC5, ETF1, EWSR1, EZH2, FAM107B, FAM177A1, FAM53B, FAM89B, FAM91A1, FAS, FBXO7, FCGR3A, FCMR, FCRL3, FCRL6, FEZ1, FGFBP2, FMNL1, FNBP4, FNDC3A, FNDC3B, FOS, FTH1, FYB1, GABARAPL1, GABARAPL2, GALNT2, GALNT3, GAPDH, GBP4, GCA, GCH1, GFOD1, GGA2, GIMAP1, GIMAP4, GIMAP6, GIMAP7, GK5, GLTP, GNA13, GNAI2, GNG2, GNLY, GNPTAB, GOLGA8B, GOLGB1, GPBP1, GPR65, GPRIN3, GRIPAP1, GRK5, GSN, GTPBP1, GZMH, GZMK, H1-10, H1-2, H2AC6, H3-3A, H3-3B, H4C3, HADHA, HAUS3, HDAC1, HELB, HELZ2, HERC5, HERC6, HERPUD1, HES4, HIF1A, HIPK1, HLA-A, HLA-B, HLA-DQB1, HLA-DRB1, HLA-DRB5, HMGB2, HMGCS1, HNRNPA2B1, HOPX, HP1BP3, HSPA8, IER2, IFFO2, IFI35, IFI44, IFI44L, IFI6, IFIH1, IFIT1, IFIT2, IFIT3, IFIT5, IFITM1, IFITM3, IFNB1, IFNG, IFRD1, IL10RA, IL15RA, IL18R1, IL2RB, IL32, IL6ST, IRAG2, IRF1, IRF7, IRF8, IRF9, ISG15, ISG20, ITGAX, ITPR1, JAK1, JARID2, JMJD1C, JMY, JUN, JUNB, JUND, KDM2A, KDM2B, KDM6A, KDM6B, KIF20B, KLF13, KLF2, KLF3, KLF6, KLF9, KLRF1, KLRG1, KLRK1, KMT2E, KRR1, LAP3, LAX1, LBH, LCK, LDLR, LGALS1, LGALS3, LGALS9, LITAF, LMNB1, LMO4, LSM14A, LTA, LUC7L3, LY6E, LYAR, MAF1, MALT1, MAP2K2, MAP3K8, MAP7D1, MAPRE2, MARCKSL1, MATK, MAZ, MBP, MCL1, MDM2, MDM4, MED13, MED23, METRNL, METTL23, MEX3C, MGAT4A, MGST3, MIA3, MID1IP1, MIDEAS, MIDN, MIS18BP1, MPHOSPH8, MRPL10, MT-ATP6, MT-CO1, MT-CO3, MT-CYB, MT-ND4, MT-ND5, MT-ND6, MT2A, MTCH1, MX1, MX2, MYBL1, N4BP1, NAA50, NACA, NAMPT, NANS, NAPA, NCAM1, NCR1, NCR3, NECAP1, NEDD1, NEDD9, NEIL1, NFAT5, NFATC3, NFIL3, NFKB1, NFKBIA, NFKBIZ, NHERF1, NMI, NOP58, NR3C1, NR4A2, NR4A3, NT5C3A, NUCB2, NUCLEOLIN, OAS1, OAS2, OAS3, OASL, OSBPL7, OTUD4, PA2G4, PALM2AKAP2, PARP12, PARP14, PARP15, PARP9, PATL2, PCCA, PCGF5, PCMTD1, PCNX4, PCSK7, PDE4B, PDE4D, PELI1, PGAP1, PGRMC2, PHF11, PIK3AP1, PIK3R1, PIM1, PLAAT2, PLAAT3, PLAC8, PLCB1, PLCG2, PLEK, PLEKHA1, PLEKHA2, PLEKHG3, PLSCR1, PMAIP1, PML, PNPT1, POFUT4, POLR2A, POMP, PPBP, PPM1B, PPM1K, PPP1CC, PPP1R15A, PPP1R15B, PPP2R2D, PRDM1, PRDX1, PRDX2, PRKACB, PRMT2, PRP4K, PRPF40A, PRR5L, PRRC2C, PRSS23, PSMA3, PSME4, PTGDR, PTGER4, PTP4A2, PTPN2, PTPN4, PTPRC, PURA, PYHIN1, QKI, RAB27A, RAB27B, RAB37, RAB8B, RABGGTB, RAC2, RAF1, RAMP1, RANBP2, RAP1B, RAP2B, RASA2, RASA3, RASSF1, RASSF4, RBBP6, RBL2, RBM14, RBM39, RBM7, RCC2, REC8, REL, RELB, RELT, RESF1, RFC1, RGPD5, RGS1, RGS3, RHEBL1, RHOBTB3, RHOH, RICTOR, RIPK1, RIPK2, RIPOR2, RLF, RNF114, RNF149, RNF166, RNF19A, RNF38, RNH1, RNMT, RNPEPL1, RPGR, RPL10, RPL10A, RPL12, RPL17, RPL21, RPL27A, RPL3, RPL36AL, RPL4, RPL5, RPL6, RPL7A, RPS14, RPS16, RPS23, RPS27A, RPS29, RPS3, RPS3A, RPS6, RPS6KB1, RSAD2, RSRC2, RSRP1, S100A10, S100A8, S100A9, S1PR1, SAMD3, SAMD9, SAMD9L, SAR1A, SARAF, SAT1, SCARB2, SEC11A, SECISBP2L, SELPLG, SEPTIN6, SEPTIN9, SESN1, SF1, SFT2D2, SH2B3, SH2D1B, SH3BP5, SH3GLB1, SHFL, SIGLEC7, SIPA1L1, SKAP1, SKAP2, SLA2, SLAMF7, SLC26A11, SLC2A3, SLC35A3, SLC38A1, SLC71A1, SLC7A5, SMARCA5, SMCHD1, SMG1, SMG7, SNTB2, SOCS3, SP100, SP110, SPAG9, SPATS2L, SPPL2A, SPTLC2, SQOR, SREK1, SRGN, SRSF10, SRSF11, SRSF3, STAT1, STAT2, STAT3, STK10, STK38, STX11, SUB1, SUCO, SUMO3, SUN2, SUPV3L1, SYNE2, SYNRG, TAF11, TAMALIN, TAP1, TAP2, TAPBP, TBC1D10C, TBL1X, TC2N, TCOF1, TENT2, TENT4A, TENT4B, TENT5A, TENT5C, TERF2IP, TES, TGFBR1, TGIF1, THEMIS2, TIMP1, TIPARP, TLE1, TLN1, TMBIM4, TMC6, TMEM120B, TMEM123, TMEM170A, TMEM181, TMEM35B, TMEM62, TNF, TNFAIP3, TNFAIP8, TNFSF10, TNIP1, TNRC6B, TNRC6C, TOMM7, TOPORS, TPST2, TPT1, TRA2A, TRA2B, TRAF3IP3, TRAFD1, TRANK1, TRIM22, TRIM25, TRIM26, TRIP11, TSC22D4, TSEN54, TSPAN14, TSPYL2, TSTD1, TTC38, TUBA1A, TUBA1B, TUBB4B, TXK, TXNIP, TYMP, UBALD2, UBC, UBE2D3, UBE2M, UBR5, UBXN2A, USP15, USP18, USP28, USP9Y, VAMP2, VCL, VPS37B, WARS1, WASF2, WDFY1, WDR26, WDR74, WEE1, WHAMM, XAF1, XRCC5, XRN1, YES1, YME1L1, YPEL3, YPEL5, YWHAB, YY1, ZBP1, ZBTB10, ZBTB21, ZBTB43, ZBTB44, ZBTB7A, ZC3H7A, ZC3HAV1, ZCCHC2, ZEB2, ZFC3H1, ZFP36L1, ZFP36L2, ZFPM1, ZFY, ZNF22, ZNF276, ZNF331, ZNF600, ZNF644, ZNFX1
